Source: Rummagene, which extracts columns of genes from supplementary tables. Genes are given as human symbols even where the study used another organism, and not in the table's order.

Genes (9): PECAM1, NGFR, PTPRC, ALCAM, KDR, CD44, CD55, MCAM, THY1
Column: 12969_2024_Article_998.nxml-Table_1_Abstract_A2-Unnamed_1; 12969_2024_Article_998.nxml-Table_1_Abstract_A2-Unnamed_6

Genes (12): KLRC2, CXCL10, EGR3, FOXH1, IFI44L, IFI27, IFITM3, SIGLEC1, RSAD2, NOTCH2NLR, GPRC5B, USP18
Column: 12969_2024_Article_998.nxml-Table_2_Abstract_A38-DEG

Paper: PMC11394934
